Paper: PMC4916843
Gene lists read by software from the paper's tables and supplementary files (Rummagene). Names were converted to human gene symbols, whatever the organism studied; row order is not kept.

Column: v1.xml-Table_1-Symbol
Genes (20): FRMD4B EZH2 GABRA3 CYP7B1 IDH1 ABCB5 DGKI PPP6C PLCE1 RAC1 NRAS TRRAP PCDHGA1 LTN1 BCL2L12 KNSTRN BRAF CNOT9 MAP2K1 PROS1

Column: v1.xml-Table_1-Symbol_1
Genes (20): NF1 KMT2B CDKN2A USP24 ITGA5 CCNQ NIN SPRED1 OAS3 ARID2 YLPM1 ARID1A ATM RB1 SETD2 PTEN MME ASPM TP53 TNRC6B
